Source: Rummagene, which extracts columns of genes from supplementary tables. Genes are given as human symbols even where the study used another organism, and not in the table's order.

Genes (565): AARS1 ABCA12 ABCB5 ABCC12 ABCC8 ABCG4 ACAN ACLY ACOT4 ACOXL ACTG2 ACTN2 ADAMDEC1 ADAMTS14 ADAMTS19 ADCY2 ADCY8 ADGRB2 ADGRF1 ADGRL3 ADIG ADRB1 AFAP1 AFF2 AGAP2 AGBL5 AGR2 AK8 AKNAD1 ALDH16A1 ALG2 ALOX12B ANGPT4 ANK1 ANKRD29 ANKRD30B ANO4 ANTXRL AP3B2 AQP8 ARFGEF3 ARMC3 ASCL1 ASIC2 ATP10B ATP12A ATP13A5 ATP1A3 ATP2B3 AURKB B3GALT4 B3GNT3 B3GNT5 B4GALNT3 BASP1 BCAN BCAS1 BCL11A BICDL1 BLK BMP2 BMP7 BTK BTNL2 BTNL8 C3orf52 C4orf50 C5AR2 CA10 CA11 CACNA1B CACNA1C CACNA1E CACNA1F CACNA1I CACNA1S CACNA2D3 CACNB3 CACNG4 CADPS CALCR CAPG CAPN13 CAPN8 CAPN9 CARD11 CARMIL1 CASQ2 CBLIF CBR3 CCDC170 CCDC187 CCDC190 CCDC74B CCNI2 CCNO CCNP CCR9 CD6 CD8B CDCA2 CDCA7 CDH16 CDH17 CDH8 CDHR4 CDK15 CDKN2A CEACAM6 CENPE CFAP54 CHAC1 CHD5 CHIT1 CHRNA2 CHRNA7 CIITA CIROZ CLCA1 CLCN1 CLSPN CNTNAP1 COL11A1 COL15A1 COL16A1 COL24A1 COL7A1 COL9A1 COX4I2 CPNE6 CPNE9 CR2 CRACR2A CRACR2B CREB3L1 CRIP1 CRISP3 CRYAB CRYBG2 CSMD2 CSMD3 CSRP3 CTNNA2 CYP2F1 DCC DCLK3 DES DGKI DGKZ DIAPH3 DISP3 DKK3 DLG3 DLGAP1 DLGAP5 DLX1 DNAH10 DNAH3 DNAH9 DNAI3 DNER DRP2 DSG3 DUOX2 DYNLL2 EFCAB12 EFCAB8 ELAPOR1 EMB ENPP2 ENTPD2 EPHA10 EPHA6 EPHB2 ERC2 ERN2 ESRP1 F2RL3 FAM135B FAM3D FAM47C FANCA FANCB FAT1 FBXO8 FCGBP FER1L6 FERMT1 FGF18 FKBP5 FLNC FMO1 FOXR1 FRMD1 FRMPD2 FRMPD3 FSCB FSHR FXYD3 FZD10 G0S2 GABRA4 GABRB1 GAD1 GALNT5 GALR2 GATA4 GBX1 GCSAM GFI1 GLB1L3 GLI1 GLI2 GLP1R GNAZ GNG7 GOLGA8H GPR19 GPR3 GPR50 GPR78 GRAP2 GREB1 GRIA1 GRIA2 GRIN1 GRK1 GRM1 H3C7 H3C8 HBA1 HBA2 HBB HBE1 HCN4 HEPACAM2 HES2 HLA-F HPSE2 HSPA5 HTR3A ICAM5 IGFN1 IKBKE IL12RB1 IL13 IL31RA IL9R ING2 INPP4B INSYN1 IP6K3 IQGAP3 IRAG1 ITGB6 ITIH6 ITK JAKMIP1 JHY KCNC1 KCNE1 KCNH2 KCNH4 KCNQ1 KCNQ3 KCNS1 KIAA1549L KIF15 KIF5A KIFC1 KIR3DL2 KLK1 KRT15 KRT20 KRT73 KRT80 KRTAP5-9 LAMA3 LAMB4 LAMC2 LCK LDB3 LEP LGALS9B LGALS9C LIPE LIPH LIPI LPAR1 LPAR2 LPL LPO LRP8 LRRC4 LRRC66 LRRIQ1 LRTM3 LTK LUZP2 LYPD6 LYPD6B MAGOH MANF MBOAT1 MED12L MIOX MKI67 MMEL1 MMP11 MMP12 MND1 MOBP MPP2 MPPED1 MRFAP1L1 MRGPRD MS4A15 MT1B MTNR1B MUC1 MUC12 MUC17 MUC3A MUCL3 MUS81 MYBL2 MYBPC1 MYH1 MYH15 MYH4 MYH6 MYH7 MYH8 MYO18B MYOM3 MYPN MYT1L NAV1 NCAN NCAPH NECTIN4 NEDD9 NELL2 NENF NFATC4 NLRC3 NLRP2 NLRP9 NME8 NMUR1 NOS1 NPFFR2 NPY4R2 NRG1 NT5DC4 NTM NTNG2 NTRK3 NUCB2 NUTM1 NWD1 ODAPH OPN4 OR4D5 OSBPL3 OTOF OTOGL OVOL3 OXT PAK1 PARD6G PAX5 PCDH10 PCDH11X PCDHA2 PCDHA4 PCDHA7 PCDHA8 PCDHA9 PCDHGA2 PCLO PCSK2 PDE1C PDIA2 PDLIM4 PGBDF PHEX PIF1 PIK3CG PIK3IP1 PIWIL4 PLA2G4C PLA2G4E PLA2G4F PLA2R1 PLAUR PLB1 PLCH1 PLEKHG4 PLXNA3 PNLIPRP1 PNPLA1 POU2F3 POU5F1 PPP1R36 PRDM1 PRELID2 PRKCQ PRKD1 PRODH PRSS16 PRSS2 PRSS8 PSG11 PSG8 PSG9 PSORS1C1 PSPN PTCH2 PTCHD4 PTGER2 PTGER4 PTMA PTPN22 PTPN5 PTPRN2 RAB44 RALGDS RAPGEFL1 RASGRF1 RBP3 RELB RET RFX4 RFX6 RGS16 RGS22 RHO RIMS2 RP1 RPL28 RXFP4 RYR2 SAG SCGN SCIN SCN5A SCNN1A SFMBT2 SFTPA2 SH2D2A SLC12A3 SLC22A17 SLC22A8 SLC28A3 SLC2A12 SLC30A8 SLC35C1 SLC44A4 SLC46A2 SLC5A11 SLC5A9 SLC6A17 SLC6A20 SLC6A7 SLC8A2 SLC9C1 SLC9C2 SLIT2 SMYD1 SNTG2 SOCS1 SORCS1 SORCS3 SPEG SPINK5 ST6GALNAC1 STRA6 STRC STXBP5L STYK1 SYCP2 SYK SYN1 SYN2 SYNPO2L SYT6 SYT8 TBPL2 TBR1 TCN1 TCP11L1 TDRD5 TEAD4 TECRL TECTB TESPA1 TEX14 TEX15 TFF3 THEMIS TINAG TLL2 TLN2 TMC1 TMC5 TMC7 TMEM108 TMEM145 TMEM235 TMEM63C TMPRSS13 TNFRSF11A TNFSF15 TNIK TNIP3 TNNT2 TNNT3 TP53AIP1 TPH2 TPO TRAT1 TRIM72 TRIP13 TRPC7 TRPM2 TRPV5 TSKS TSPAN13 TTC24 TTLL6 TWIST1 UBASH3A UGT1A10 UGT2B28 UGT8 UMODL1 UNC13A UNC13C UNC45B UNC5D UNC80 UPK3A UPP2 VIT VSIG1 VWA5B1 VWA5B2 VWA7 VWC2 WIF1 WNT10B WNT6 WNT9B XIRP1 ZAP70 ZFR2 ZNF365 ZNF536 ZNF541 ZNF676 ZNF683 ZNF723 ZNF728 ZSWIM5
Column: pone.0279335.s016.xlsx-Sheet1-ENSGeneID
Caption: adipose tissue gene sets were subjected to enrichment analysis for retrieving their functional profiles (**S1**)  A. Differentially significant genes in liver tissue among the 5 SOM clusters (metabotypes). ENSGeneID: Ensemble Gene ID Identifier, MeanCluster: Mean gene expression in a particular cluster, padj: Log Ratio Test adjusted p value, as calculated by DESeq2. B. Differentially significant genes in mesenteric adipose tissue among the 5 SOM clusters (metabotypes). ENSGeneID: Ensemble Gene ID Identifier, MeanCluster: Mean gene expression in a particular cluster, padj: Log Ratio Test adjusted p value, as calculated by DESeq2. C. Differentially significant genes in subcutaneous adipose tissue among the 5 SOM clusters (metabotypes). ENSGeneID: Ensemble Gene ID Identifier, MeanCluster: Mean gene expression in a particular cluster, padj: Log Ratio Test adjusted p value, as calculated by DESeq2.(XLSX)  Click here for additional data file

Genes (565): AARS1 ABCA12 ABCB5 ABCC12 ABCC8 ABCG4 ACAN ACLY ACOT4 ACOXL ACTG2 ACTN2 ADAMDEC1 ADAMTS14 ADAMTS19 ADCY2 ADCY8 ADGRB2 ADGRF1 ADGRL3 ADIG ADRB1 AFAP1 AFF2 AGAP2 AGBL5 AGR2 AK8 AKNAD1 ALDH16A1 ALG2 ALOX12B ANGPT4 ANK1 ANKRD29 ANKRD30B ANO4 ANTXRL AP3B2 AQP8 ARFGEF3 ARMC3 ASCL1 ASIC2 ATP10B ATP12A ATP13A5 ATP1A3 ATP2B3 AURKB B3GALT4 B3GNT3 B3GNT5 B4GALNT3 BASP1 BCAN BCAS1 BCL11A BICDL1 BLK BMP2 BMP7 BTK BTNL2 BTNL8 C3orf52 C4orf50 C5AR2 CA10 CA11 CACNA1B CACNA1C CACNA1E CACNA1F CACNA1I CACNA1S CACNA2D3 CACNB3 CACNG4 CADPS CALCR CAPG CAPN13 CAPN8 CAPN9 CARD11 CARMIL1 CASQ2 CBLIF CBR3 CCDC170 CCDC187 CCDC190 CCDC74B CCNI2 CCNO CCNP CCR9 CD6 CD8B CDCA2 CDCA7 CDH16 CDH17 CDH8 CDHR4 CDK15 CDKN2A CEACAM6 CENPE CFAP54 CHAC1 CHD5 CHIT1 CHRNA2 CHRNA7 CIITA CIROZ CLCA1 CLCN1 CLSPN CNTNAP1 COL11A1 COL15A1 COL16A1 COL24A1 COL7A1 COL9A1 COX4I2 CPNE6 CPNE9 CR2 CRACR2A CRACR2B CREB3L1 CRIP1 CRISP3 CRYAB CRYBG2 CSMD2 CSMD3 CSRP3 CTNNA2 CYP2F1 DCC DCLK3 DES DGKI DGKZ DIAPH3 DISP3 DKK3 DLG3 DLGAP1 DLGAP5 DLX1 DNAH10 DNAH3 DNAH9 DNAI3 DNER DRP2 DSG3 DUOX2 DYNLL2 EFCAB12 EFCAB8 ELAPOR1 EMB ENPP2 ENTPD2 EPHA10 EPHA6 EPHB2 ERC2 ERN2 ESRP1 F2RL3 FAM135B FAM3D FAM47C FANCA FANCB FAT1 FBXO8 FCGBP FER1L6 FERMT1 FGF18 FKBP5 FLNC FMO1 FOXR1 FRMD1 FRMPD2 FRMPD3 FSCB FSHR FXYD3 FZD10 G0S2 GABRA4 GABRB1 GAD1 GALNT5 GALR2 GATA4 GBX1 GCSAM GFI1 GLB1L3 GLI1 GLI2 GLP1R GNAZ GNG7 GOLGA8H GPR19 GPR3 GPR50 GPR78 GRAP2 GREB1 GRIA1 GRIA2 GRIN1 GRK1 GRM1 H3C7 H3C8 HBA1 HBA2 HBB HBE1 HCN4 HEPACAM2 HES2 HLA-F HPSE2 HSPA5 HTR3A ICAM5 IGFN1 IKBKE IL12RB1 IL13 IL31RA IL9R ING2 INPP4B INSYN1 IP6K3 IQGAP3 IRAG1 ITGB6 ITIH6 ITK JAKMIP1 JHY KCNC1 KCNE1 KCNH2 KCNH4 KCNQ1 KCNQ3 KCNS1 KIAA1549L KIF15 KIF5A KIFC1 KIR3DL2 KLK1 KRT15 KRT20 KRT73 KRT80 KRTAP5-9 LAMA3 LAMB4 LAMC2 LCK LDB3 LEP LGALS9B LGALS9C LIPE LIPH LIPI LPAR1 LPAR2 LPL LPO LRP8 LRRC4 LRRC66 LRRIQ1 LRTM3 LTK LUZP2 LYPD6 LYPD6B MAGOH MANF MBOAT1 MED12L MIOX MKI67 MMEL1 MMP11 MMP12 MND1 MOBP MPP2 MPPED1 MRFAP1L1 MRGPRD MS4A15 MT1B MTNR1B MUC1 MUC12 MUC17 MUC3A MUCL3 MUS81 MYBL2 MYBPC1 MYH1 MYH15 MYH4 MYH6 MYH7 MYH8 MYO18B MYOM3 MYPN MYT1L NAV1 NCAN NCAPH NECTIN4 NEDD9 NELL2 NENF NFATC4 NLRC3 NLRP2 NLRP9 NME8 NMUR1 NOS1 NPFFR2 NPY4R2 NRG1 NT5DC4 NTM NTNG2 NTRK3 NUCB2 NUTM1 NWD1 ODAPH OPN4 OR4D5 OSBPL3 OTOF OTOGL OVOL3 OXT PAK1 PARD6G PAX5 PCDH10 PCDH11X PCDHA2 PCDHA4 PCDHA7 PCDHA8 PCDHA9 PCDHGA2 PCLO PCSK2 PDE1C PDIA2 PDLIM4 PGBDF PHEX PIF1 PIK3CG PIK3IP1 PIWIL4 PLA2G4C PLA2G4E PLA2G4F PLA2R1 PLAUR PLB1 PLCH1 PLEKHG4 PLXNA3 PNLIPRP1 PNPLA1 POU2F3 POU5F1 PPP1R36 PRDM1 PRELID2 PRKCQ PRKD1 PRSS16 PRSS2 PRSS8 PSG11 PSG8 PSG9 PSORS1C1 PSPN PTCH2 PTCHD4 PTGER2 PTGER4 PTMA PTPN22 PTPN5 PTPRN2 RAB44 RALGDS RAPGEFL1 RASGRF1 RBP3 RELB RET RFX4 RFX6 RGS16 RGS22 RHO RIMS2 RP1 RPL28 RXFP4 RYR2 SAG SCGN SCIN SCN5A SCNN1A SFMBT2 SFTPA2 SH2D2A SLC12A3 SLC22A17 SLC22A8 SLC28A3 SLC2A12 SLC30A8 SLC35C1 SLC44A4 SLC46A2 SLC5A11 SLC5A9 SLC6A17 SLC6A20 SLC6A7 SLC8A2 SLC9C1 SLC9C2 SLIT2 SMYD1 SNTG2 SOCS1 SORCS1 SORCS3 SPEG SPINK5 ST6GALNAC1 STRA6 STRC STXBP5L STYK1 SYCP2 SYK SYN1 SYN2 SYNPO2L SYT6 SYT8 TBPL2 TBR1 TCN1 TCP11L1 TDRD5 TEAD4 TECRL TECTB TESPA1 TEX14 TEX15 TFF3 THEMIS TINAG TLL2 TLN2 TMC1 TMC5 TMC6 TMC7 TMEM108 TMEM145 TMEM235 TMEM63C TMPRSS13 TNFRSF11A TNFSF15 TNIK TNIP3 TNNT2 TNNT3 TP53AIP1 TPH2 TPO TRAT1 TRIM72 TRIP13 TRPC7 TRPM2 TRPV5 TSKS TSPAN13 TTC24 TTLL6 TWIST1 UBASH3A UGT1A10 UGT2B28 UGT8 UMODL1 UNC13A UNC13C UNC45B UNC5D UNC80 UPK3A UPP2 VIT VSIG1 VWA5B1 VWA5B2 VWA7 VWC2 WIF1 WNT10B WNT6 WNT9B XIRP1 ZAP70 ZFR2 ZNF365 ZNF536 ZNF541 ZNF676 ZNF683 ZNF723 ZNF728 ZSWIM5
Column: pone.0279335.s016.xlsx-Sheet1-OfficialGeneSymbol

Genes (35): A1CF ACTA1 ACTG2 ALPK2 APOF BARX1 BLID CDHR2 CNN1 CPS1 CYP2C9 CYP4F3 DES DKK1 DNAJC5G F11 FAT3 GLDC HGD HGFAC IGFBP1 ITIH3 LCT LINGO2 LIPC MYO1A ORM2 OTC PRLR SLC22A7 SLC2A2 SLC30A10 TAT TMPRSS6 VTN
Column: pone.0279335.s016.xlsx-Sheet2-ENSGeneID; pone.0279335.s016.xlsx-Sheet2-OfficialGeneSymbol

Genes (24): ARSF BCAS1 CD8B2 CFHR3 CHRM4 CTCFL CTNND2 ERICH3 FOXI2 GRHL2 HAS1 IL6 MS4A10 MT-ATP8 MT-CYB NT5DC4 PIGR RASGEF1C SELE SFTPA2 SFTPC TMPRSS12 TRIM63 ZAN
Column: pone.0279335.s016.xlsx-Sheet3-OfficialGeneSymbol

Genes (48): AARS1 ACOT4 ADCY8 ALG2 ANGPT4 B3GALT4 B3GNT5 BTK CACNA1C CHRM4 CPS1 CYP2C9 DES DKK1 DNAJC5G DYNLL2 F11 FMO1 GLDC GLP1R HSPA5 IL12RB1 IP6K3 LAMA3 LIPC LRRC4 MAGOH MBOAT1 MIOX MRGPRD MTNR1B MYBL2 MYH7 PAK1 PDE1C PLAUR PRKCQ RPL28 SCN5A SELE SFTPA2 SLC22A7 SLC2A2 SYK TAT TP53AIP1 TRPM2 VTN
Column: pone.0279335.s017.xlsx-Sheet1-TopGenesEnrichedInPathway
Caption: Differentially significant gene set enrichment results for all tissues.DEGGroup: Groups assigned by DEG Report software, representing genes with similar expression levels enriched in KEGG pathways, Cluster_DEGScore: z score assigned by DEG Report software, representing the expression levels of enriched KEGG pathways for each cluster, p value: Wilcoxon p value assigned by Enrichr software indicating the statistical significance of the enriched KEGG pathway, EnrichrCombinedScore: Score assigned by Enrichr software indicating the significance of the enriched KEGG pathway.(XLSX)  Click here for additional data file

Paper: PMC9980823
